Source: Rummagene, which extracts columns of genes from supplementary tables. Genes are given as human symbols even where the study used another organism, and not in the table's order.

Genes (9): CTNNB1, CXCL8, EGFR, ESR1, F2, IL1B, MAPK14, MAPK8, TNF
Column: BMRI2022-3353464.nxml--Target
Caption: are shown in Figure 4, and these target proteins' PDB ID are shown in **Table 2**  PDB ID of the target proteinsJUNIL6TGFB1STAT1EGFCXCL10RELAFOS

Genes (9): AKT1, CASP8, CCND1, EP300, MAPK1, RHOA, STAT3, TP53, VEGFA
Column: BMRI2022-3353464.nxml--Target_1
Caption: are shown in Figure 4, and these target proteins' PDB ID are shown in **Table 2**  PDB ID of the target proteinsJUNIL6TGFB1STAT1EGFCXCL10RELAFOS

Genes (9): AGTR1, APP, CHRM2, EDN1, EDNRA, FN1, IGF1, ITGB3, MYC
Column: BMRI2022-3353464.nxml--Target_2
Caption: are shown in Figure 4, and these target proteins' PDB ID are shown in **Table 2**  PDB ID of the target proteinsJUNIL6TGFB1STAT1EGFCXCL10RELAFOS

Genes (8): CXCL10, EGF, FOS, IL6, JUN, RELA, STAT1, TGFB1
Column: BMRI2022-3353464.nxml--Target_3
Caption: are shown in Figure 4, and these target proteins' PDB ID are shown in **Table 2**  PDB ID of the target proteinsJUNIL6TGFB1STAT1EGFCXCL10RELAFOS

Paper: PMC9423997
